Paper: PMC10330091
Source: Rummagene, which extracts columns of genes from supplementary tables. Genes are given as human symbols even where the study used another organism, and not in the table's order.

Column: NIHMS1889580-supplement-Supplemental_Table_1.docx-0-Supplemental_Table_1_LA_Associated_Genes
Caption: basic science and clinical literature and those documented in Online Mendelian Inheritance in Man (**Table S1**)
Genes (32): PTEN, TSC1, RAF1, NRAS, KRAS, RIT1, ITGA9, VEGFC, ANGPT2, SOX18, RASA1, HGF, HRAS, GJA1, FOXC2, TIE1, PIEZO1, TSC2, GJC2, CCBE1, SOS2, PTPN14, PIK3CA, CELSR1, FLT4, GATA2, AKT1, PTPN11, CALCRL, SOS1, EPHB4, KIF11
